Gene lists read by software from the paper's tables and supplementary files (Rummagene). Names were converted to human gene symbols, whatever the organism studied; row order is not kept.

Genes (13): CCT2, CCT3, CCT4, CCT5, CCT6A, CCT7, CCT8, DDX17, DDX3X, DDX5, ILF2, ILF3, RACK1
Column: 412_2023_Article_799.nxml--Gene_names
Caption: proteins, including three ATP-dependent RNA helicases, seven subunit proteins of the chaperone-containing T-complex (TRiC), RACK**1**  Bcl6 interacting protein identified by mass spectrometry analysisCCT8CCT2CCT7CCT3CCT4CCT5CCT6AILF3ILF2DDX3XDDX5DDX17RACK1

Paper: PMC10209948
